Gene lists read by software from the paper's tables and supplementary files (Rummagene). Names were converted to human gene symbols, whatever the organism studied; row order is not kept.

Genes (882): ATP6V0A1, ZNF263, RANGAP1, DCAF5, B3GALT4, DHX30, PLXNA2, KHDC4, CHML, KDM6A, ZNF691, ANKRD13C, HYLS1, POGLUT3, TIGIT, MAML1, PEX11A, MBNL2, ACTR5, KBTBD6, ZNF641, FBXL6, LMF2, REX1BD, PLAAT4, ABHD13, NFE2L1, KPNA1, ENPP4, FAM217B, MED9, CXCL2, EOLA2, CLPTM1L, SWAP70, RAD23B, SACM1L, PDGFD, PLEKHF2, RRP8, PIDD1, PTGDS, MFAP1, CASP10, WASHC4, ALOX5, SASH3, PIGO, NHERF1, YES1, PAXX, ARF1, DCAF1, TMEM229B, KDM5B, BUD13, ZMYM3, MITD1, WDR6, AGPAT1, SMAD4, GOSR1, NAA30, RAB34, TEFM, UBA52, CAPN10, KLHL7, ZBTB5, RNF44, EPOR, EIF3B, TRIM68, EAF2, ZNF831, MGAT4A, GPATCH2, AKNA, RIC8B, CERS2, LIN52, TGFB1, BRAP, PTOV1, MATN1, ZBTB2, FASLG, DERL1, PRPF38B, CISD1, FAM241A, RFFL, DCUN1D4, PPP2R2D, SOCS3, COL6A2, PCSK7, LONP1, HTT, ILKAP, DNAJC10, MEGF10, SPTAN1, WBP1, HVCN1, EPB41L2, GFUS, MRPL49, ZNF226, ELOVL6, SYTL1, SUPV3L1, ALG12, ZFYVE28, NEDD9, MLEC, SPATA21, GCN1, TRIM39, PRKCQ, RDH13, ERMP1, DYNLRB1, ARL4A, PHF19, PRR5, CST7, CFAP20, ZKSCAN3, PICALM, ESYT1, USP37, RAC1, MED17, HENMT1, ASB9, CDC25B, C19orf53, ELAVL1, EXOC2, PTCD3, SGMS1, PI4K2A, NMT1, ELF4, ZNF443, CLN3, DMPK, C21orf91, GIMAP5, PURB, PWWP2A, ACTR1A, TBC1D31, GIGYF2, KIF21A, ECHDC1, USP21, MLLT6, GPN2, TAPT1, ZNF235, YAE1, GRK6, ZBTB17, UBA3, EARS2, TBX21, ZNF91, RTL6, VGLL4, HMG20A, LEMD2, H1-0, SHQ1, BRD2, GON4L, ZNF529, P4HB, EOMES, DIAPH1, SIAH1, SPATA13, RALGAPB, PLAGL1, PIK3R4, M6PR, UQCC1, VPS18, ABHD17A, UPF1, GPD1L, HMOX2, SNX19, S1PR5, EP400, ZNF823, ACKR3, AP5Z1, TMT1A, AKR1C2, CTCF, FIGNL1, LIPT1, WDR33, SCD, BMP2K, FBXO8, SRPRA, LY96, GBA2, ZFYVE26, EPC2, OSBPL10, RNASEH2C, ZBTB9, ACAP2, TUBB, CEP44, FKBP4, LRRC41, CEP250, SPSB3, ZNF696, EFCAB14, KEAP1, TSC2, WDR5B, PCMTD1, MAPK8, CCDC102A, CTSS, PPM1G, EMSY, GEMIN5, PHLDB2, PIP4P2, HECTD1, ESRP2, CBY1, NEK6, G2E3, AKAP13, PRKX, SLC26A2, MTMR6, KLRG1, MTG2, PITPNC1, CNOT6L, FYCO1, ADM, CCDC92, TRAF3, SYS1, CTDSP1, KCNAB2, PWP2, ZDHHC18, C19orf12, BEST2, RHOF, ABCF1, HNRNPK, ZNF331, NDUFS8, NCR1, ZNF600, CD247, SMIM29, ZKSCAN4, BLOC1S2, CR1, BCR, PTPN7, CAPN1, CRKL, HDAC1, NF2, TIMM21, C2orf42, MBNL1, UAP1, KCTD5, FAM174C, CIAO2A, PPP1R18, NPAT, FITM2, ZNF317, ARHGAP20, KLHL6, MORC2, HFE, CCDC174, TFRC, MTERF1, VPS26B, TM2D1, RNF138, PRDM15, MED11, LCMT2, CLCN4, PIK3R5, RAD1, CLEC4A, SYNE1, BRF2, MTHFS, RAMP2, CCDC15, ZNF322, E4F1, MCAM, RAB22A, PTGFRN, ZNF7, TRIR, ICAM2, TBP, MEA1, ZNF304, NGRN, HGH1, ZNF419, IVNS1ABP, SLC25A15, IL18RAP, TRIO, KIFBP, YBX3, MOB3C, PSPH, USP42, PPP2R5A, TBCB, RECK, SMARCA2, TMEM41B, MDC1, RB1, ZNF222, ANKRD10, PREP, ELMO2, KCNJ1, TFDP1, ZNF416, CES3, IP6K2, CBLB, ZNF649, NFKBIZ, PTPRCAP, PIP4K2B, ZNF786, CIZ1, COL15A1, MEF2A, CYCS, TRMO, MTMR2, KRT85, PCIF1, UBXN8, TCP11L1, FYN, ABCA2, ST8SIA4, STK39, SPN, IKZF1, BNIP3L, CCDC88C, TSPAN14, ZNF606, TFIP11, CHMP4B, CYYR1, RBM15B, RPP38, ZNF584, VIRMA, TBC1D22A, PPIA, PIEZO1, EIF4G1, ZNF202, ZNF182, KIFAP3, TRIM11, ZNF76, TRNAU1AP, TMEM41A, SMAD7, ZFPL1, MAPK7, DDX3X, PKD1, DET1, NPL, CDIP1, GALNT2, PPME1, MCM3, PSME4, HBP1, USP24, DDX56, AKT1, RALY, DEF6, PPP2R2B, ZNF200, SRPRB, RBBP6, SMARCA4, FIG4, NEK4, PRR14, YPEL1, EGR3, BAZ1B, NKG7, NUP205, GIMAP6, FCHO1, DNAJB4, DEPP1, TAOK2, ACACA, LYPLA1, GCNT1, FAF2, MEN1, MBP, CCDC77, SNRNP200, MYBL1, ILRUN, EIF4G3, SP100, SMARCAD1, ZNF436, ANP32A, KMT5B, TSHZ1, ZZEF1, IL16, PTGDR, RAB37, ILF3, GORASP2, INTS2, GDI1, DSCAML1, PKN1, WNT16, CUX1, CTBS, SRSF4, FBXL5, KLHDC4, PVRIG, SLA, TCEAL4, HCST, CDAN1, ZBTB11, RAB39B, STK38, CARD11, RASSF5, ZNF830, ADAM9, DAZAP2, MED14, TES, SART3, MCM3AP, MYH9, SRM, AMACR, OSBPL5, BNC2, NPRL2, PRPF8, RAP1A, NMUR1, PIM3, GPR15, SLC25A37, PAFAH2, CAPZA1, UBOX5, SBF1, ARHGAP30, SPOCK2, ATP13A2, ZKSCAN7, CD300A, TMEM181, FAM193A, NAT10, TRANK1, HOXB4, SCAP, TCP1, TMC8, RER1, ZNF585A, CAPN15, POFUT4, BCL6, GOPC, RNASEH2A, ZNF12, NCOA5, NIF3L1, TRIM8, CCL5, IGF2R, BRD8, SLC2A4RG, AMMECR1L, OR14J1, SNX3, SEMA4D, MSL2, TRIM25, ARHGAP25, ZAP70, DHRS3, PRRC2A, PRPF3, ORC5, CEP112, IRF3, ZBTB6, PDCD2L, CD44, SUN2, MEF2D, TNRC6C, ZFP36L1, FOXP1, TUBA1A, ZMYM6, ZNF212, TPP2, CHST12, USP36, FANCB, ALG13, PARS2, GLS, POLR2F, TBC1D10C, EPM2AIP1, FKBP10, SIGIRR, AKR1C3, CDH22, VPS11, RNF103, CSNK1D, AXIN1, PABIR1, MESD, FAM124A, TMEM177, GPR68, C6orf136, ATP2B4, MANBAL, STAT4, TMEM184B, ZBTB44, SYPL1, MAP3K4, DENND2D, AIP, ATG101, NFATC2IP, ZNF264, LRIG2, RIC1, ENTPD1, MED21, SUMO1, SLC4A4, PTPN4, MTF2, TSTD2, ANKRD54, ING3, MLYCD, TERF1, HDAC6, SEMA4C, PPAN, SNX2, SDF2, NTN3, LAIR2, NRF1, C11orf68, MYNN, TMEM123, PPIL2, TTI2, MTERF2, RXRB, SF3B3, HARS2, SEC24C, CTR9, BNIP2, PLEKHF1, CLIC3, UTP25, LTBP4, OTUD1, MED8, PAQR8, GSE1, RC3H2, DENND4B, GPS1, POC5, TRERF1, MTO1, MATK, NUP98, USP20, ANKRD17, KCNK10, MIB2, WDCP, SIPA1, YPEL2, DPAGT1, EHD1, TSEN54, HYOU1, LPAR5, RPAP1, OSBPL2, ABHD6, PAPOLA, CHTOP, STK10, CNNM3, KIF21B, ZNF565, SORCS1, ZNF614, FAM78A, RNF4, TEX264, ANKRD46, HS3ST3B1, FEM1B, PPP1R10, MRFAP1L1, RUNX3, DDX23, NPC1, FBXO31, RAC2, DNAH3, TRIM62, HSPA14, SELPLG, MPPE1, GK, SLC44A1, PXN, ZNF250, DNASE1, CACHD1, LMNB2, ZBTB33, CENPO, PPP1R35, PYCR2, PREB, CLSTN1, DGKZ, THAP3, CALM1, PGBD2, OR2H1, ASTE1, EDNRB, MON1B, PIGU, PIK3CD, RASSF1, ESCO1, VAC14, SLC52A2, MIMS2, FUT3, PECAM1, SRSF1, DDX20, DYRK1B, SMO, CDK4, KLF12, PHF1, TMTC3, TNFSF14, POMGNT2, STK35, CD2BP2, ABCF3, FAM222B, CEP76, SLC16A4, USP47, PCNX1, ZNHIT2, BSND, POGLUT1, INPP5D, HSPA8, MRPS26, MAST2, SCAF4, CDK2AP2, KAT6A, MAP3K20, SLC75A1, RNF185, SLC25A24, EDN1, SPATC1L, CACTIN, DCAF7, EPS15L1, SZT2, CCDC107, MUL1, PPFIBP1, BAHD1, NIPBL, ZNF175, CDC42, HECTD3, ZNF746, MAPKAPK2, NUP210, ZNF500, CDC42EP3, WDR20, ZNF805, PPP6R1, TNIK, PYHIN1, PRF1, SLC30A9, ATG4D, TUBG2, WDR91, PRKCH, GTF3C1, ZDHHC8, LARS2, MACF1, TRIM41, KLHL21, KCNIP2, CNTLN, FADD, ARIH2, ZFP36L2, HEATR1, RGS3, ICAM3, IKZF4, PDP2, SLC30A1, PRDM2, GPKOW, ZCCHC3, ACSL1, GASK1B, RBM10, POLR1H, MED23, ALOX15B, ZNF410, TCL1B, UST, PTCH1, KCNH4, YTHDC1, RBM5, FCRLB, OXSM, FLNA, TMEM14B, POLR3E, CLIC4, C6orf62, SH2D2A, KHDRBS1, LAX1, CRNKL1, CKAP5, SETX, CTPS1, OR5P3, USP6NL, MAP4K1, SH3BGRL, INO80, PNN, LTB, ZMYM2, ADPRS, SLITRK4, CD99, MECP2, IRF2BP2, TRPV2, TTPAL, MED12, CCDC51, NDRG1, LRIF1, RGS14, TMEM39A, NFYA, ZNF621, ZNF574, NCR3, TRIM28, B3GNT5, LAPTM4A, EOLA1, ZNF276, ACIN1, SPAST, CABIN1, GINS3, C9orf72, PAPOLG, PELO, COQ3, FXR2, MGA, MAP2K2, ITPKB, WDR75, SOX13, RAB11FIP3, KAT7, CSRNP2, UBFD1, CCND2, UBE2J1, ARHGEF3, EPG5, MSH6, CASC3, PGPEP1, BRPF3, PYGO2, EHMT2, USP19, RHOU, CORO1A, APMAP, ZNF286A, TERF2IP, B3GAT3, ZNF227, CDC37L1
Column: pone.0032618.s002.xlsx-schizo_vs_control_voor_Nico-1-Gene_Symbol
Caption: **supporting table S2**  List of deregulated genes. Transcripts differentially expressed between patients and controls; Benjamini-Hochberg correction for multiple comparisons, False Discovery Rate (FDR) set to 0.05 (see also main text).(XLSX)  Click here for additional data file

Paper: PMC3290567
